Paper: PMC12651744
Source: Rummagene, which extracts columns of genes from supplementary tables. Genes are given as human symbols even where the study used another organism, and not in the table's order.

Column: foods-14-03913.nxml-Table_1-Unnamed_0
Genes (6): F7, F8, ATP5PF, F5, F3, F2
